Paper: PMC4912626 (part 1 of 5)
Source: Rummagene, which extracts columns of genes from supplementary tables. Genes are given as human symbols even where the study used another organism, and not in the table's order.

Column: ncomms11903-s6.xlsx-Figure_2-Unnamed_1
Caption: Supplementary Data 1List of all genesets used in this study to perform computational analyses
Genes (313): EXOSC9, CCNE1, RFC2, RAD9A, FEN1, TRAIP, MCM10, CDA, DNMT3B, CASP9, LSM5, BUB1B, PBX1, PCYT1B, WDR33, TOE1, GNL3, SLC19A1, TGIF1, GEMIN7, MYBBP1A, COPS3, LSM7, PPAN, FUBP1, PRDM16, SIGLEC5, ZFP57, TARBP2, MUTYH, OTX2, CHEK2, SSB, TNNI3, TCF3, GADD45A, JARID2, LCK, ID2, MCM5, MCM6, ARL4A, PMAIP1, SALL4, UTF1, NUP153, EWSR1, TERT, FKBP3, POLR1D, RAD51, SNRPN, SEPHS1, SNRPC, LSM3, RPP40, TPX2, MCM4, SUMO1, MCM2, RMND5B, UNC119, HSPA9, PARP1, CASP6, CCNB1, PHC1, CCND1, CDK7, GRB7, FOXO4, MTHFD1, POLQ, ARID3B, CHAF1A, NR0B1, PRNP, MNAT1, VAMP8, ANXA3, MSH6, DAZAP1, NTAQ1, RPA3, RPA2, COPS6, DAXX, KPNA2, UNG, NLE1, PSMA3, FGF10, RASL11B, APEX1, NFKBIB, SMARCC1, GMNN, NPM1, SPAG5, PSMA6, PASK, REST, EXO1, BYSL, ERAS, PRMT5, ID1, SNRPB, AURKA, TNFRSF8, EPPK1, POLD1, SOCS3, WEE1, PPID, CTBP2, RUVBL1, NACC1, NUDT1, PCNA, SFRP1, PSME3, EXOSC8, GTF2H2, PPM1B, ITGB3BP, ID3, BCL2, ELAC2, WNT7A, KIT, HSPA2, MRPS12, ARMC6, PNN, NPPB, WRN, POP7, BMP4, PLPP2, ATIC, CREBBP, NTHL1, LIN28A, STAT3, SMARCAD1, WRAP73, PHGDH, COIL, SIRT1, MATK, TK1, SET, CENPE, SNRPF, DPPA2, LIN28B, RND1, PA2G4, MRM3, NOLC1, WDR5, TP53, KAT7, TMPO, TBX3, CHEK1, LSM1, POLG2, PFDN6, SPI1, SOX4, WDR77, RBPMS, SNRPE, RAD54L, HMGA1, PTPN6, PAK1, ANAPC1, PXN, XRCC5, HSPH1, CCNA2, HSPD1, MBD3, CDC7, POU5F1, CDC25C, NUP50, RCHY1, POP1, RFC5, FGF4, EXOSC3, CTNNB1, GDF9, HDAC1, ZFP42, LSM6, NUCLEOLIN, U2AF1, HMGB1, SETDB1, DCTPP1, POLD2, RFC4, HMMR, DHCR24, POP5, STX3, NOG, BAK1, EXOSC7, GEMIN6, BLM, GAR1, MSH3, BIRC5, PHB1, PFN1, ZHX2, CXADR, TRIM28, MRE11, MBD2, FBXO15, ACTA1, KLF4, HSPA8, DAZL, DPPA4, FUS, STRBP, ERCC5, ZFX, CKS1B, CEBPZ, AURKB, SMAD1, FBP1, CRIPTO, HSPA14, PSIP1, GOT2, ERBB3, SOX2, RECQL4, HDAC2, ANP32A, NR5A2, DDX11, BMP7, MYCN, CCNB2, CKS2, BCCIP, PTMA, TCOF1, FGFR1, MCM3, PELP1, LIF, PAK3, DHFR, STIP1, SNRPA, MSH2, RBM14, PSMD11, STXBP2, HSPE1, NME1, GMPS, GPRIN2, TRIP13, MYB, SYNCRIP, NANOG, AATF, APOE, FBL, LSM4, DSCC1, SMNDC1, PRMT6, BIK, VASP, TCERG1, HNRNPAB, HSP90AB1, SMN1, SNRPD1, PIAS2, MYC, RPA1, PHF10, CDT1, CDK1, PLSCR1, KPNB1, RFC3, SUPT3H, TCL1A, KLF2, ESRRB, ANXA2, POLR1C, PMF1, HNRNPK, MYBL2, SP1, SOCS1

Column: ncomms11903-s6.xlsx-Figure_3-Unnamed_1
Caption: Supplementary Data 1List of all genesets used in this study to perform computational analyses
Genes (87): IL6R, IL23R, HES5, AGER, TNFRSF1A, IFT54, IL22RA2, CSF1R, CRLF1, LYN, FGFR3, NF2, STAT5A, CLCF1, LIF, IL15, HES1, STAT3, ADIPOR1, SH2B2, OSM, F2R, EPO, IL24, SOCS3, LCK, IL4, CPAP, STAT5B, HNF4A, JAK2, HCLS1, IFNG, LEP, IL13, PRMT2, IL12A, JAK3, LEPROT, CTR9, PIAS4, PRL, IL6ST, IL20, ERBB4, PIGU, SOCS1, CD40, HMGA2, ISL1, PIAS1, IL22, CNTF, IL23A, CCL5, PTK6, IL6, SOCS5, DOT1L, ELP2, NEUROD1, GHR, HGS, CXCL5, SOCS2, EGF, ARL2BP, CAV1, STAT1, IL12B, DAB1, KIT, HPX, IGF1, PKD2, IRF1, IL15RA, CSF2, AGT, NOTCH1, CRLF3, IL21, PRLR, PKD1, PECAM1, IL5, IL2

Column: ncomms11903-s6.xlsx-Figure_3-Unnamed_2
Caption: Supplementary Data 1List of all genesets used in this study to perform computational analyses
Genes (144): IL7, PTPN11, IL15, IL6, IL13, AKT2, PIK3R1, GRB2, PIK3R2, STAT2, IL2RA, IFNA2, LEPR, IL6R, TPTE2, SOS1, IFNGR2, SOCS3, LIFR, CSF2RB, PIAS1, IL4R, IL2RB, SOCS1, IL21R, PIAS3, IL13RA2, IL2RG, EPOR, IFNA7, SPRED3, CSF2, SPRY1, LEP, PIM1, IL4, IFNG, IFNA4, IL15RA, AKT3, PIK3CA, IL24, PIAS2, IL12A, STAM, STAM2, JAK1, IL13RA1, IL22RA2, IL3, MPL, IFNAR2, SOCS2, TSLP, PTPN6, IL20RA, STAT6, CSF2RA, IL23R, PRL, CCND2, IRF9, IL12B, SPRY4, SOCS5, STAT5A, IL9, JAK2, IFNE, PRLR, IL5RA, CD2, TYK2, IL20, IFNA1, STAT1, GC, PIK3R3, IL22RA1, MYC, PIK3CB, CSF3R, IL20RB, IL11, CLCF1, IL2, IFNA14, IFNGR1, IFNAR1, SPRED2, IL9R, SPRY2, GHR, OSMR, EPO, IL12RB2, CBLB, IL21, IFNA6, CNTF, OSM, PIK3CG, IFNA13, STAT4, IL23A, JAK3, CSF3, IL7R, AKT1, SOCS4, IL12RB1, EP300, IFNLR1, IFNB1, SPRED1, LEPROT, CISH, IL6ST, STAT5B, CCND1, IL22, BCL2L1, PIK3R5, IFNA5, CREBBP, IL10, IL5, IFNK, SYP, CBL, CCND3, LIF, PIK3CD, IL3RA, IL19, CNTFR, IL10RB, CBLC, TPO, PIAS4, SOCS7, IL10RA, STAT3, CTF1

Column: ncomms11903-s6.xlsx-Figure_3-Unnamed_3
Caption: Supplementary Data 1List of all genesets used in this study to perform computational analyses
Genes (463): VRK3, MAPK12, APOE, CD40, WNT7A, MAP3K10, DOK2, PTK2B, DUSP10, SCG2, SMAD1, FOXO1, CD27, SHC1, OXTR, MED1, ADRA2C, MST1R, MAP3K13, ARRB2, ERBB4, ITGB1, TEK, FGFR3, PAK3, P2RY1, PTPN11, MET, MAPK15, MEF2C, TNIP1, FGF12, CXCR3, GRM5, SOD1, DRD2, PRDX1, MAP2K5, SFRP4, PTPRJ, EPGN, MAPK7, CCR2, NTF3, WNK2, RAF1, MAP2K1, ACKR3, GSK3B, ARAF, NUP62, GBA1, AVP, CD74, HYAL2, EPHA8, ADRB3, ANKRD26, MAP3K12, DVL2, TAOK3, SLC11A1, HRH4, RET, PSAP, MAPK6, IL3, FGF23, MEF2A, CTSH, EPHA7, IL1A, CCR7, CSK, TFF2, MAPK10, NODAL, MINK1, MAPK8, PRKCE, NRBP1, CCL11, MAP3K4, SFRP2, FEM1A, CDC42, NF1, NCOR1, GPR55, ADRA1D, GRIN2B, PPEF2, DCC, FGF8, DRD4, FGF13, IRAK3, FGF2, CDC42SE1, SPRED3, PIK3AP1, PRDX2, DUSP3, HIPK2, IGFBP3, PRKCA, DOK5, BRAF, ATP6AP2, TRIB3, CD44, ESR2, ADORA1, TLR6, GRM1, GRIK2, ID1, SPRED2, TLR3, STK3, CCL19, CCKBR, INSR, GAS6, OSM, KL, PTK2, MAPK9, HMGCR, MAPK8IP3, EPHA4, DUSP16, CD24, HIPK3, SPRY1, NPHS1, AGT, RGS2, F2R, GPS2, CNTF, LAX1, ROR2, SPRY4, LEP, PDGFRA, DAB2IP, EPHA2, PLCB1, FSHR, TLR9, IL1B, INPPL1, FGF9, PTPN6, GADD45B, FZD5, DUSP19, FGF14, CCR3, DOK1, EPHB1, EGFR, XDH, NRG1, STK38, PDE6H, RBM4, LRRK2, FLT4, CD36, PROK1, BMP2, CAV1, MAGI3, MAP2K2, NPNT, HGF, AKT1, WWC1, NBR1, IL18, EDN3, HTR2B, SYK, ADRB1, WNT5A, TRAF6, BMP7, ADRA2A, CARD9, TRIB1, ANGPT1, MADD, IGBP1, ERBB2, EDNRA, MAP3K6, DACT1, POU4F2, BMPER, FGFR2, TGFB2, GNAI2, FCER1A, MAP3K11, FBXW7, HDAC3, BNIP2, FOXM1, FGFR1, PSEN1, ADAM8, DUSP4, COPS5, TGFB1, MAP3K1, C5AR1, DVL3, PXN, TBX1, ADRA1A, PTPRC, C3, EIF2AK2, SHANK3, EDA2R, MAPK11, CCN1, CBLC, TNFRSF11A, NOD2, MAP3K7, ITPKB, ADAM9, DUSP5, RIPK1, MEN1, NGFR, PDGFA, EGF, P2RY4, SFRP5, FLT1, FGD4, KRAS, FGF18, PDGFB, NRK, ZEB2, TGFBR1, GSTP1, DUSP7, MDFIC, MUC20, CTNNB1, BMP8B, LTBR, BRAP, FGF20, CD81, IRAK4, DAG1, TGFB3, CCN2, CASR, TNXB, KISS1, NOX4, IL6, FZD10, MAPK3, EZH2, PIK3CG, TGFA, ARRB1, BCL10, CHRNA7, MYLK2, LIF, C1QTNF3, MAP2K3, ADRA2B, DUSP22, NHERF1, THBS1, FGFR4, TIRAP, PDE6G, SFRP1, PSMD10, PIN1, F2RL1, ITGAV, PRKCZ, IGF1R, CAMK2D, IQGAP3, RIPK2, ERCC6, ALK, DOK4, KIT, TLR4, LEMD2, TIMP2, TRAF2, SMPD1, RYK, FGF21, BMP4, LMNB1, SPAG9, GHR, MAP2K4, CDON, MID1, CEACAM1, SPRY2, APIP, SORBS3, IL11, GADD45G, LEPR, FLCN, LIME1, MAP2K6, C1QTNF2, GAB1, IL1RN, JAK2, NTRK2, CNKSR3, GRM4, EDN1, PDE5A, PRKD2, CAV3, NDRG2, MAPK8IP1, EFNA1, NENF, HTR2A, DUSP1, WNT7B, MYD88, NDST1, MAP2K7, SEMA7A, CBS, TNF, KISS1R, CDH2, CRHR2, MAPK13, ADIPOQ, GRB2, MAPK1, PELI2, PRKCD, MAP3K2, DUSP2, NPFFR2, KSR2, ROS1, RPS6KA6, FZD4, RGS14, HTR2C, IL6R, SSTR4, ADRB2, MAP4K2, MAP3K5, CLCF1, KLB, NOD1, MT3, KDR, MAPKBP1, APC, CCR1, FGF10, TPR, C1QTNF1, CRYAB, RB1CC1, CSPG4, CARTPT, MDFI, IRAK1, UCHL1, RARA, IGF1, LYN, NF2, SOX2, GREM1, CRIPTO, PYCARD, CHI3L1, PEBP1, WNT16, FGF4, MAPK14, TPD52L1, ITGA1, CSF1R, SOX9, PPM1L, TNFSF11, AXIN1, MYC, IGF2, VEGFA, ILK, TRAF7, DUSP6, GCG, PDCD10, PLCE1, PAFAH1B1, P2RX7, FZD8, MIF, ITCH, PAK1, CYSLTR2, ESR1, TAOK1, KLF4, GHRL, ADRA1B, FRS2, DAB2, TSC2, RAP2A, CDC42EP5, PDGFRB, ECE1, ZMYND11, MAGED1, SPRED1, SERPINF2, RNF41, NTRK3, HACD3, PTGER4, MAPK8IP2, KSR1, AR, TRAF4, IGFBP4, DIXDC1, DUSP8, VRK2, CCL5, SRC, DENND2B, VANGL2, ITGB1BP1, AVPI1, DUSP9

Column: ncomms11903-s6.xlsx-Figure_3-Unnamed_4
Caption: Supplementary Data 1List of all genesets used in this study to perform computational analyses
Genes (328): MDM2, ITGA6, VEGFC, CCNE2, FGF17, FGF1, FGF23, GYS1, IFNA14, LAMC3, PGF, TP53, TLR2, FGF10, PPP2CA, BCL2, LAMA3, IGF1, PKN2, THBS1, EFNA4, CHUK, ITGB6, PTEN, FGF4, GNB2, PRKCA, RELA, GNG13, SOS1, PPP2R5E, EPHA2, SYK, PIK3R1, ATF2, PKN3, IBSP, RAF1, COL1A2, IL4, CSF3R, PDGFRA, MTCP1, ITGA2B, PDGFRB, F2R, LAMA2, PDGFD, EGF, FGF3, PPP2R5B, VWF, CREB3L4, GNG2, MET, COMP, EFNA1, CSF1, PHLPP2, CDC37, ITGA2, COL5A3, COL6A6, CREB3L2, IL3, GRB2, PIK3R2, COL6A2, FGFR3, CDKN1A, RPTOR, LPAR4, EFNA2, CSF1R, TCL1A, RPS6KB1, CSF3, IL7R, CD19, BAD, RBL2, PIK3R3, ATF6B, CDK6, GNG7, MTOR, IL6, LAMB1, SGK1, ITGB7, ANGPT2, PPP2R2A, GNG12, G6PC3, FGF20, CREB3L3, PRKCZ, NOS3, SPP1, COL2A1, HGF, LAMB2, CREB1, IL3RA, RPS6KB2, AKT1, GNB3, RHEB, IFNA1, HSP90B1, ITGA10, IL6R, RPS6, EPOR, COL11A1, PPP2R2C, ITGAV, NGF, ANGPT1, FGF6, IFNA13, PPP2R5C, LPAR6, PPP2R3A, PPP2R1B, NFKB1, COL4A6, VTN, TNC, ITGB3, PPP2R5D, INSR, ITGA7, MYB, GSK3B, CRTC2, GNG8, FGF12, PIK3R5, COL4A3, ITGA9, SGK3, FGF21, IFNAR1, LAMA1, BCL2L11, EFNA5, TSC2, IFNA4, HSP90AB1, FGF11, FGF5, IL2RG, GNB5, COL27A1, GNGT2, VEGFB, IFNB1, FLT1, TNR, YWHAQ, CDK2, TNXB, NGFR, MAPK3, G6PC2, COL1A1, PCK2, COL4A1, IL7, CCND2, COL4A2, ITGA1, IL2RA, FGFR2, TLR4, IKBKB, LPAR1, TSC1, THBS4, BRCA1, IGF1R, EIF4B, PPP2R1A, IRS1, ITGB1, ITGA8, COL5A1, CHRM2, CREB3L1, LAMC2, IFNA2, COL6A1, PPP2R2D, PRLR, IFNA6, COL6A3, GNG3, MAP2K2, MAPK1, GNGT1, NRAS, SOS2, COL4A4, FLT4, FGFR1, GNG10, LPAR3, PPP2R5A, SGK2, THBS2, THBS3, GHR, YWHAZ, G6PC1, COL3A1, STK11, HSP90AA1, PRL, GNB4, TEK, EIF4EBP1, LAMC1, PPP2R2B, CDK4, EIF4E1B, ITGA11, CCND3, ATF4, GNB1, IL2RB, EFNA3, FGF18, LPAR5, FGF7, TNN, PCK1, COL4A5, ITGB4, VEGFD, PHLPP1, JAK3, PDPK1, EPO, JAK2, COL11A2, FOXO3, RELN, PDGFC, THEM4, GNG11, KDR, COL24A1, CASP9, DDIT4, FGFR4, FGF16, YWHAB, RXRA, KRAS, CHAD, ITGB5, ITGA4, PIK3AP1, PTK2, FGF13, YWHAG, LAMB3, FGF8, PIK3CB, FN1, IFNA5, PDGFB, JAK1, GYS2, MLST8, GNG4, LAMA4, PDGFA, CDKN1B, PKN1, IKBKG, IL2, YWHAH, CCND1, KIT, CREB3, AKT2, IL4R, OSM, ANGPT4, FASLG, BCL2L1, EGFR, MYC, VEGFA, GNG5, YWHAE, PPP2R3C, FGF14, PIK3CG, PPP2CB, FGF22, ITGA5, AKT3, OSMR, PRKAA1, IFNAR2, IFNA7, MAP2K1, FGF9, COL5A2, LPAR2, PIK3CA, LAMA5, CHRM1, ITGA3, PRKAA2, FGF2, RAC1, PIK3CD, CREB5, EIF4E2, ITGB8, NR4A1, MCL1, CCNE1, EIF4E

Column: ncomms11903-s6.xlsx-Figure_3-Unnamed_5
Caption: Supplementary Data 1List of all genesets used in this study to perform computational analyses
Genes (329): COL4A4, IKBKG, GNG8, COL1A2, G6PC3, PTK2, JAK2, COL24A1, TEK, FLT4, THBS2, INSR, ITGA6, EFNA2, CREB3L1, EIF4B, AKT3, FASLG, IFNAR1, ITGA8, PRKAA1, GNB1, VEGFA, LAMA1, FOXO3, CSF3R, CDKN1A, PPP2CA, IFNA6, VEGFD, LPAR3, PRLR, COL5A2, RPS6KB1, IL2RA, COL5A3, FGF21, COL3A1, ATF4, CDK4, STK11, FGF6, ANGPT1, TNN, RELA, PPP2R5D, VEGFB, FGFR4, ATF6B, TSC1, EDIL3, IKBKB, FGFR3, EIF4E2, COL27A1, GYS2, CD2, PIK3R3, IBSP, FGF7, MET, LPAR2, FGF14, PKN1, GNG11, PPP2R5B, CREB3L4, PGF, LPAR6, THBS4, CSF1, CCNE1, PDGFC, FGF16, NFKB1, FGF10, OSM, CRTC2, PCK2, TNXB, ITGA5, NGF, EFNA1, COL4A5, GNGT1, PIK3R1, TLR4, FGFR1, HSP90AA1, MAP2K1, GNGT2, SGK2, FGF13, BAD, PPP2CB, SYK, IFNB1, GHR, CSF3, YWHAG, IFNA5, BCL2L11, LAMB3, ITGAV, TLR2, COL6A1, IL7, VWF, TEP1, IL6R, NR4A1, EIF4E1B, PTEN, GNG12, PPP2R2C, TSC2, IRS1, EFNA5, FGF4, CREB1, ITGB1, YWHAQ, GNB2, COL4A6, IL4R, GNB5, IFNA2, FGF2, FGF11, LAMA5, IGF1R, LAMA4, MAP2K2, G6PC2, EGFR, JAK3, ITGA9, SCO1, SGK3, EPO, PCK1, GNG4, ITGB4, MYC, RPS6, ATF2, PPP2R2B, IFNA4, RXRA, PRKCZ, COL11A2, GNB4, TNR, ITGA7, CDKN1B, GNG7, FGF17, HSP90B1, CCND2, FLT1, YWHAZ, PDGFD, CCNE2, CREB5, TCL1A, AKT2, COL2A1, GYS1, IL6, PIK3CB, PIK3R5, PDK1, ELF1, YWHAB, VEGFC, FGF12, LPAR4, STK3, RAC1, EIF4A2, NOS3, HSP90AB1, NRAS, PPP2R2D, PPP2R5A, IFNAR2, RAF1, IL4, ITGA11, DDIT4, IFNA14, THEM4, LAMC3, FGF1, PDGFA, YWHAH, PKN3, GNB3, CSF1R, EFNA3, LAMA2, COL5A1, EPOR, GNG5, EPHA2, EIF4E, CHRM2, ANGPT4, PIGF, MTOR, IL2RG, COMP, TP53, GRB2, EIF4EBP1, FGFR2, MLST8, PPP2R1B, VTN, IL3RA, IGF1, CHAD, CREB3L2, MCL1, PPP2R1A, FGF18, SGK1, LAMB2, PIK3CD, FGF22, FGF23, PDGFB, COL4A3, CDK2, ITGB8, OSMR, IL3, PKN2, CASP9, ITGA2, MAPK3, PDGFRB, PPP2R2A, PIK3CA, IL2, FGF9, HGF, FN1, CD19, YWHAE, IL7R, RPS6KB2, ITGB6, ITGA3, PRKAA2, MTCP1, IL2RB, EFNA4, NGFR, PIK3CG, THBS3, SOS1, COL6A3, CCND3, ITGB7, JAK1, COL11A1, RHEB, BCL2L1, CREB3L3, PRL, PIK3R2, ANGPT2, ITGB3, CDK6, ITGB5, THBS1, CCND1, CHUK, COL4A1, MAPK1, CHRM1, G6PC1, MYB, PDGFRA, PAK1, GNG10, PPP2R5C, PIK3AP1, CDC37, BRCA1, PPP2R3C, PDPK1, RELN, ITGA4, MDM2, RBL2, PPP2R5E, COL6A2, FGF8, KRAS, TNC, GC, GNG13, LAMC2, ITGA2B, FGF20, IFNA7, COL4A2, ITGA10, CREB3, BCL2, FGF3, ITGA1, IFNA1, EGF, IFNA13, GSK3B, KIT, PRKCA, AKT1, KDR, F2R, SPP1, COL1A1, GNG3, FGF5, GNG2, LAMC1

Column: ncomms11903-s6.xlsx-Figure_3-Unnamed_6
Caption: Supplementary Data 1List of all genesets used in this study to perform computational analyses
Genes (153): SERPINE1, DLG3, BIRC3, NKD1, TGFBR1, WNT3, DLG2, BMP7, BIRC5, FZD4, PPP2R1A, PALS1, ITGB2, PARD3, TEAD1, FRMD6, PRKCI, WWTR1, BTRC, YWHAQ, CRB1, SMAD2, AMH, WNT5B, TEAD2, CSNK1D, FGF1, TEAD3, YWHAB, MOB1A, TEAD4, MYC, WNT3A, AJUBA, AFP, ID2, TGFB1, AXIN2, WNT10A, PPP1CB, CCND1, TGFB3, BIRC2, BMP2, SAV1, PPP2CB, LIMD1, MOB1B, FZD7, TCF7, APC, WNT8B, PARD6A, BMP5, PPP2CA, PATJ, ACTB, TGFB2, APC2, WNT5A, WNT7A, PPP2R2C, ID1, BMPR1A, WWC1, TCF7L2, WNT9A, CCND3, SMAD7, FZD1, DVL2, WNT9B, ID3, WNT7B, PPP2R2D, CD2, AR, WNT1, CCN2, FZD3, YAP1, WNT16, AMOT, FZD8, LLGL2, BMP8B, RASSF6, PPP1CC, TCF3, DLG4, FBXW11, YWHAZ, BMP8A, CCND2, AXIN1, BMP4, PRKCZ, BMPR2, CTNNA3, AREG, PARD6B, GDF5, LEF1, BMP6, WNT2, LATS2, CTNNA2, GDF7, TGFBR2, DLG1, YWHAG, GLI2, ACTG1, BMPR1B, TCF4, PPP1CA, YWHAH, SMAD3, NF2, FZD6, YWHAE, FZD5, BBC3, CSNK1E, SMAD1, DVL1, ID4, WNT11, CDH1, WNT6, WNT4, WNT10B, DVL3, STK3, SNAI2, WTIP, PARD6G, GSK3B, WNT2B, GDF6, SOX2, LLGL1, RASSF1, PPP2R1B, PPP2R2A, PPP2R2B, SMAD4, SCRIB, CTNNB1, CTNNA1, WNT8A, RB1CC1, FZD10

Column: ncomms11903-s6.xlsx-Figure_3-Unnamed_7
Caption: Supplementary Data 1List of all genesets used in this study to perform computational analyses
Genes (101): HIPK2, SOSTDC1, FOXD4, TOB1, KCP, MSX1, SMAD2, SOX11, FKBP8, FOXD2, FGF8, ETV2, ENG, EGR1, ID1, DKK1, SMAD5, NKX2-5, ECSIT, SMURF1, RGMB, ACVRL1, WNT1, SMAD1, RGMA, BMPR1A, NBL1, ZNF423, CHRDL2, HES5, BMP10, SMAD6, NOG, SKI, GREM1, POU5F1, FSTL3, USP9X, CAV1, FOXD1, TWSG1, BMP4, CRIPTO, SULF1, ACVR2B, FST, GPC3, GDF2, MSX2, SCX, NOTCH1, NANOG, BMP7, ZCCHC12, LEMD3, ILK, SMAD7, GDF6, ACVR1, HES1, TGFBR3, SMAD9, MYH6, SFRP2, SOST, DSG4, HTRA3, BMPR2, FBN1, LEF1, BMP2, GATA4, KDR, GATA6, VWC2, SFRP1, BMPR1B, RYR2, HOXA13, CCN1, TRIM33, FZD1, RBPJ, WNT5A, TCF7L2, CFC1, TBXT, HTRA1, DAND5, USP15, CHRD, SMAD4, BMP6, BMPER, ACVR2A, FBXL15, SPART, CER1, GDF7, WNT3A, MAPK3

Column: ncomms11903-s6.xlsx-Figure_3-Unnamed_8; ncomms11903-s6.xlsx-Figure_S5-Unnamed_1
Caption: Supplementary Data 1List of all genesets used in this study to perform computational analyses
Genes (165): FRZB, HDAC2, STK11, SOX17, ILK, SMO, NPHP3, CFC1, JUP, TBX18, CSNK1D, BCL9, RSPO3, CTHRC1, RNF146, EDA, SRC, RSPO2, MCC, G3BP1, FGF10, LRP4, WNT7A, SFRP2, NKD2, SFRP4, FGF8, TLE5, GLI3, DVL1, MAD2L2, PTK7, WNT10B, ROR2, PROP1, CRIPTO, FZD1, FZD4, DKK3, TBL1X, NOTCH1, MYH6, TLE2, DACT1, EMD, CCNY, WNT11, DISC1, SOX7, STK3, PYGO2, DAB2, DAB2IP, FZD10, DDIT3, CSNK1E, PTPRO, TCF7L2, DVL3, GREM1, WNT5A, CTNNB1, SMAD3, WNT3A, NRARP, CAPRIN2, SOX9, CHD8, FZD3, BAMBI, ANKRD6, PLPP3, WNT3, YAP1, ASPM, SOSTDC1, CDC42, RYR2, SIAH2, BCL9L, TNKS, RSPO1, GSK3B, AXIN2, GPC3, WNT9A, CBY1, SOX2, AXIN1, WNT7B, SHH, MED12, CCND1, LGR4, WNT2B, NOG, EGR1, DIXDC1, PTEN, LIMD1, STK4, FZD6, HOXB9, LEF1, SCYL2, NKX2-5, SOX4, FGFR3, POU5F1, CDH2, APC, NDEL1, ZNRF3, WNT2, COL1A1, WNT5B, GATA4, DVL2, TRPM4, PFDN5, ISL1, NFKB1, MYC, SFRP1, FZD8, MESP1, NKD1, UBR5, PRICKLE1, TBXT, FGF9, WNT1, DAPK3, LATS2, HDAC1, CYLD, DKK2, SFRP5, INVS, SNAI2, DKK1, MLLT3, SDC1, LRP5, CTNND1, UTY, DLX5, APC2, GLI1, RAB5A, FGFR2, CAV1, FZD7, LRP6, GATA3, WNT4, UBE2B, ZBED3, BICC1, SOST, FZD5, WWTR1, PTPRU, TBL1XR1, TCF7

Column: ncomms11903-s6.xlsx-Figure_3-Unnamed_9; ncomms11903-s6.xlsx-Figure_S5-Unnamed_2
Caption: Supplementary Data 1List of all genesets used in this study to perform computational analyses
Genes (279): NDEL1, CFC1, WNT10A, ISL1, WNT3A, SOX17, TLE4, TLE5, GATA3, TCF7, CDC73, LIMD1, CSNK1G2, MARK1, MESD, DRD2, YAP1, BCL9L, ROR2, DIXDC1, MITF, FGF9, STRN, SULF1, WNT5A, ANKRD6, CYLD, ZNRF3, RSPO1, HHEX, CTNNB1, FRAT2, CHD8, SKIC8, HBP1, RAC1, PROP1, BICC1, WNT5B, AXIN2, UTY, PITX2, SOX4, PTEN, WNT9B, WNT11, PTPRU, WNT4, NRARP, WWTR1, KLHL12, CCNE1, PPM1A, TLE3, LEO1, LRP1, GRK5, DAB2, FZD6, WNT1, CAV1, STK11, EDA, FGFR2, FZD3, SFRP5, HIC1, CELSR2, FBXW4, HDAC2, ASPM, NLK, CALCOCO1, COL1A1, KREMEN1, TBXT, UBR5, SRC, LECT2, TLR2, CSNK1A1, TBX18, SOX2, FZD5, LEF1, JUP, INVS, MCC, EGR1, MBD2, ETV2, G3BP1, VAX2, NOTCH1, ARL6, TSKU, SCYL2, NKD1, SHH, RSPO4, WNT7A, PRICKLE1, SOST, ZBED3, FGF10, GRHL3, HDAC1, LRP6, ILK, HNF1B, LRP5, UBE2B, SOX9, WNT2, TRPM4, CTNNBIP1, DVL2, DVL1, AMOTL1, DKK4, CTHRC1, MED12, CTNND1, NFKB1, CBY1, GLI1, PIAS4, RNF146, CSNK1G1, KREMEN2, TLE1, TGFB1I1, CSNK1G3, WNT3, TBL1XR1, GRB10, NKX2-5, SENP2, SFRP1, RNF43, WNT2B, DVL3, PRKAA2, TNKS, APC, CRIPTO, FZD1, CTR9, LRP4, SFRP2, CXXC4, MDFIC, DISC1, RSPO2, TCF7L2, DACT3, LDB1, RNF138, GSK3A, CSNK2A1, SIAH2, RYR2, HOXB9, ZBTB33, GLI3, DDB1, APCDD1, APC2, CSNK2A2, BTRC, MAD2L2, NXN, SOSTDC1, NPHP3, RAB5A, PTPRO, DACT2, SMAD3, NOG, WNT7B, FRAT1, AMOTL2, LRRFIP2, SOX7, TAX1BP3, NKD2, PRKAA1, WNT8B, PFDN5, CER1, COL18A1, FBXW11, BMP2, SULF2, VANGL2, RSPO3, MARK2, CCN4, DAPK3, SNAI2, CCNY, CSNK2B, BCL9, EMD, MDFI, PYGO2, CDC42, FRZB, TLE2, NHERF1, KRT6A, NDRG2, GATA4, WNT9A, DAB2IP, PAF1, GSK3B, BARX1, SIX3, TBL1X, CSNK1D, LGR4, CCND1, CAPRIN2, TSC2, MLLT3, MESP1, WNT16, DKK2, GSC, DKK3, FZD10, WNT10B, CELSR1, DKK1, BAMBI, HNF1A, LATS2, POU5F1, DDIT3, LZTS2, PYGO1, SMO, MYH6, PLPP3, ZRANB1, CSNK1E, RYK, SDC1, CCDC88C, GREM1, WNT6, FOXL1, CUL3, GRK6, SFRP4, FGF8, CDH2, FZD4, SALL1, WNT8A, BRD7, DACT1, MYC, FGFR3, FZD7, GPC3, FZD8, CD44, PORCN, STK3, DLX5, PTK7, ZEB2, WIF1, CPZ, STK4, AXIN1, WWOX

Column: ncomms11903-s6.xlsx-Figure_3-Unnamed_10
Caption: Supplementary Data 1List of all genesets used in this study to perform computational analyses
Genes (82): LEFTY1, BMP8A, CHRD, RPS6KB2, GDF7, SMAD1, ID1, FST, E2F4, ACVR1C, SMAD7, BMP5, TGFBR2, EP300, ROCK1, BMP6, MYC, MAPK3, INHBB, ZFYVE16, TFDP1, BMPR1A, GDF5, RBL1, INHBE, ID3, SMAD2, TGFB1, NOG, SMAD6, SMURF1, TGFB3, GDF6, RHOA, ACVR1B, RBX1, IFNG, NODAL, TNF, PPP2R1A, ID2, RPS6KB1, CREBBP, ACVR2A, SMAD9, ID4, ACVR1, BMP2, THBS1, PPP2CA, BMPR2, MAPK1, SKP1, PPP2R1B, BMP8B, SMAD5, DCN, CDKN2B, LEFTY2, PRB1, PPP2CB, INHBC, SP1, INHBA, CUL1, ROCK2, BMP4, BMP7, BAMBI, SMURF2, SMAD3, BMPR1B, TGFB2, TGFBR1, LTBP1, E2F5, AMHR2, ZFYVE9, ACVR2B, AMH, SMAD4, PITX2

Column: ncomms11903-s6.xlsx-Figure_3-Unnamed_11
Caption: Supplementary Data 1List of all genesets used in this study to perform computational analyses
Genes (59): RPTOR, CAB39L, PTEN, PRKCG, PRKAA1, ULK1, EIF4E2, RPS6KB2, RHEB, IKBKB, RPS6KA2, HIF1A, RRAGA, MAPK1, AKT1S1, PIK3R1, PRKCA, PIK3CA, RICTOR, AKT3, IRS1, PRKCB, VEGFA, TNF, IGF1, RRAGB, ULK3, MAPK3, PIK3CG, EIF4E, TSC1, ULK2, EIF4EBP1, EIF4B, MTOR, DDIT4, AKT2, RRAGD, PIK3R5, EIF4E1B, MLST8, AKT1, RPS6KB1, TSC2, PRKAA2, CAB39, BRAF, RPS6KA1, RPS6, PIK3R2, RPS6KA3, PIK3R3, STRADA, STK11, PDPK1, RPS6KA6, PIK3CD, RRAGC, PIK3CB

Column: ncomms11903-s6.xlsx-Figure_3-Unnamed_12
Caption: Supplementary Data 1List of all genesets used in this study to perform computational analyses
Genes (341): WNT5A, MAP3K7, BCL9, LEF1, MMP7, WNT10A, ROR2, NKX2-5, FRAT2, UBR5, LEO1, ETV2, TBL1X, WNT16, RYK, CCNY, NPHP3, GPC4, CAMK2D, DACT2, SOST, PIAS4, BTRC, RAC3, PLCB4, RAC2, FOSL1, TCF7, FGF9, WNT10B, CRIPTO, ZBED3, KLHL12, LRP1, WNT1, LRP4, LGR4, FZD4, PRKCA, ROCK1, SOX9, SOSTDC1, FBXW11, DLX5, TCF7L2, KREMEN2, TLE4, ILK, CSNK2A2, GLI3, CAV1, MAPK8, FZD9, TLE2, DISC1, DKK3, PROP1, SMO, ZRANB1, TAX1BP3, FGFR2, CAMK2B, PLCB3, SOX7, RSPO2, PRICKLE2, TBXT, WNT8A, SENP2, EDA, AXIN2, SHH, PRKAA1, SOX4, CHP2, FZD10, LECT2, NFATC2, NRARP, PLCB1, BCL9L, NDRG2, PPP3CB, PYGO1, PRKACB, CTR9, ROCK2, CSNK1G2, SULF2, BARX1, CTNND1, MAPK9, G3BP1, TSC2, CHP1, CCDC88C, GRB10, APC2, CAPRIN2, GSK3A, FRAT1, DAAM2, CELSR1, NOG, SIAH1, RSPO1, MAD2L2, DACT1, GATA3, RSPO3, CSNK1G1, SIX3, TSKU, CCND1, VANGL2, PTPRO, MARK1, CTBP1, BRD7, SFRP4, ISL1, WNT9A, AMOTL1, MYC, DAB2IP, STRN, PPP3CA, INVS, WNT9B, FZD5, LIMD1, RHOA, GSC, SCYL2, FZD7, CSNK1G3, GREM1, FRZB, FGF10, DDIT3, CBY1, VAX2, SULF1, STK4, MBD2, RAB5A, DRD2, PRKCG, WNT2B, RSPO4, DDB1, DIXDC1, SOX2, KRT6A, NFATC1, PRKCB, NKD1, DKK1, NDEL1, POU5F1, STK11, FGF8, CSNK1D, NOTCH1, DVL3, VANGL1, LRP5, WNT5B, SRC, SFRP1, PPP3R1, WWOX, CD44, APC, HIC1, GLI1, DAB2, LZTS2, CAMK2G, WWTR1, NXN, PTPRU, PAF1, CAMK2A, CTNNB1, WNT7B, CREBBP, CELSR2, PLPP3, HDAC1, BAMBI, PLCB2, RYR2, CPZ, AXIN1, MYH6, DACT3, PTEN, RNF138, CUL1, DKK4, KREMEN1, MARK2, GRHL3, FZD2, CDH2, CSNK1E, HNF1B, LRRFIP2, EGR1, ANKRD6, JUP, TP53, MED12, WNT3, GATA4, FGFR3, TGFB1I1, UTY, CSNK1A1, GRK5, STK3, WIF1, ARL6, SFRP2, ZNRF3, HDAC2, PPARD, HOXB9, COL18A1, NLK, TLE1, LATS2, DKK2, MLLT3, WNT11, HNF1A, CFC1, MESD, MESP1, FOXL1, SNAI2, CCN4, CDC42, BMP2, NFKB1, DVL2, PTK7, WNT7A, WNT3A, FZD8, HHEX, CYLD, UBE2B, PFDN5, SIAH2, NFATC4, PRKAA2, ASPM, PPP3CC, TNKS, EMD, SMAD3, HBP1, PRICKLE1, CUL3, SDC1, PRKACA, CCND3, BICC1, WNT8B, TCF7L1, SKP1, LRP6, GSK3B, CTNNBIP1, CHD8, RUVBL1, COL1A1, ZEB2, CTBP2, PITX2, WNT6, AMOTL2, CDC73, CCNE1, CSNK2B, EP300, PPM1A, DAAM1, NHERF1, FZD1, FBXW4, NKD2, SFRP5, CCND2, PRKX, MITF, TBL1XR1, CER1, MDFI, DAPK3, NFAT5, RAC1, TRPM4, TLE5, ZBTB33, SKIC8, FZD6, PYGO2, WNT2, MCC, SMAD4, LDB1, GRK6, FZD3, SALL1, WNT4, PPP3R2, TLR2, MDFIC, TLE3, RNF146, RNF43, CSNK2A1, DVL1, MAPK10, CXXC4, CACYBP, PORCN, RBX1, GPC3, PSEN1, YAP1, TBX18, CALCOCO1, APCDD1, NFATC3, CTHRC1, SOX17, JUN

Column: ncomms11903-s6.xlsx-Figure_6-Unnamed_7
Caption: Supplementary Data 1List of all genesets used in this study to perform computational analyses
Genes (90): ARID3B, GOT2, SETDB1, CCND1, CTBP2, FBXO15, ESRRB, GEMIN7, KLF5, TBX3, GADD45A, MYBL2, KAT7, MYC, KLF2, GTF2H2, SIGLEC5, ID3, BMP4, PAK1, ARL4A, LIN28B, DPPA4, SALL4, SIRT1, TRIM28, MSH6, ATIC, SOX2, HSPE1, ZFX, TNFRSF8, UTF1, ZHX2, DAXX, WEE1, PIAS2, TMPO, SOCS3, SNRPN, JARID2, CCNE1, RFC5, KIT, RBM14, NPM1, CHEK2, PHB1, TCERG1, DNMT3B, ZFP57, FGFR1, STX3, PTMA, MYB, ANP32A, MCM3, NANOG, KLF4, PMAIP1, CRIPTO, ANXA3, PHC1, DPPA2, PARP1, CXADR, NR0B1, LIF, RUVBL1, OTX2, TGIF1, SMARCC1, FGF10, ZFP42, NR5A2, PSMA6, RBPMS, NTAQ1, SMARCAD1, NUCLEOLIN, SOX4, POU5F1, ERAS, MSH2, HDAC2, SP1, POLR1D, MYCN, BCL2, TP53
